Paper: PMC10232578
Gene lists read by software from the paper's tables and supplementary files (Rummagene). Names were converted to human gene symbols, whatever the organism studied; row order is not kept.

Column: 11060_2023_Article_4308.nxml--Antigen
Caption: and subjected to western blot analysis (40 μg protein/sample), using primary antibodies from Table **1**  Primary antibodies used in the study for Western Blot analysisBRCA2FANCBFANCD2FANCJGAPDH
Genes (5): GAPDH, FANCD2, BRCA2, BRIP1, FANCB
